Paper: PMC12271111
Source: Rummagene, which extracts columns of genes from supplementary tables. Genes are given as human symbols even where the study used another organism, and not in the table's order.

Column: fphar-16-1609646.nxml-TABLE_1-Mechanisms_downstream
Genes (17): CCN4, CDH2, DAB2, FSCN1, IGF1R, MTDH, MYO6, PLD5, PPM1D, RBBP5, SEMA3A, SENP1, SOX11, SOX2, SWAP70, TOP2A, TWIST1

Column: fphar-16-1609646.nxml-TABLE_2-Mechanisms_downstream
Genes (8): CDCA3, CDK6, FSCN1, PAK1, PCBP2, SOCS7, SOX11, TAGLN2
